Paper: PMC7445892
Source: Rummagene, which extracts columns of genes from supplementary tables. Genes are given as human symbols even where the study used another organism, and not in the table's order.

Column: v1.xml-Table_1-Mutated_protein_recognized
Genes (18): API5, CASP8, ERBIN, GPD2, H3-3B, ITGB4, KARS1, KRAS, NUP98, PALM2AKAP2, PHLPP1, PLEC, RNF10, RNF213, SKIC2, TUBGCP2, XPO7, ZFYVE27
